Source: Rummagene, which extracts columns of genes from supplementary tables. Genes are given as human symbols even where the study used another organism, and not in the table's order.

Genes (41): ACSL1, ACSL3, ACSL4, ACSL5, ACSL6, ALOX15, ATG5, ATG7, CP, CYBB, FTH1, FTL, FTMT, GCLC, GCLM, GPX4, GSS, HMOX1, LPCAT3, MAP1LC3A, MAP1LC3B, MAP1LC3B2, MAP1LC3C, NCOA4, PCBP1, PCBP2, PRNP, SAT1, SAT2, SLC11A2, SLC39A14, SLC39A8, SLC3A2, SLC40A1, SLC7A11, STEAP3, TF, TFRC, TP53, VDAC2, VDAC3
Column: 12915_2025_2235_MOESM6_ESM.xlsx-Sup_Tab_1-Human_KEGG_Ferroptosis_hsa04216

Genes (490): ABCC1, ABCC5, ABHD12, ACADSB, ACO1, ACOT1, ACSF2, ACSL1, ACSL3, ACSL4, ACVR1B, ADAM23, ADAMTS13, ADIPOQ, AEBP2, AGPAT3, AGPS, AHCY, AIFM2, AKR1C1, AKR1C2, AKR1C3, AKT1S1, ALB, ALDH3A2, ALOX12, ALOX12B, ALOX15, ALOX15B, ALOX5, ALOXE3, AMN, ANGPTL7, ANO6, AQP3, AQP5, AQP8, AR, ARF6, ARRDC3, ASAH2, ASNS, ATF2, ATF3, ATF4, ATG13, ATG16L1, ATG3, ATG4D, ATG5, ATG7, ATM, ATP5MC3, ATP6V1G2, AURKA, BACH1, BAP1, BCAT2, BECN1, BEX1, BID, BMAL1, BNIP3, BRD2, BRD3, BRD4, BRD7, BRDT, BRPF1, CA9, CAMKK2, CAPG, CARS1, CAV1, CBR1, CBS, CCDC6, CD44, CD82, CDC25A, CDCA3, CDH1, CDKN1A, CDKN2A, CDO1, CEBPG, CFL1, CGAS, CHAC1, CHMP1A, CHMP5, CHMP6, CHP1, CIRBP, CISD1, CISD2, CISD3, CLTRN, COPZ1, COX4I2, CP, CPEB1, CREB1, CREB3, CREB5, CS, CTSB, CXCL2, CYB5R1, CYBB, CYGB, CYP4F8, DAZAP1, DCAF7, DDIT3, DDIT4, DDR2, DECR1, DHODH, DLD, DNAJB6, DPEP1, DPP4, DRD4, DRD5, DUOX1, DUOX2, DUSP1, ECH1, EGFR, EGLN2, EGR1, EIF2AK4, EIF2S1, ELAVL1, ELOVL5, EMC2, ENO3, ENPP2, EPAS1, ETV4, EZH2, FABP4, FADS1, FADS2, FANCD2, FAR1, FBXW7, FGF21, FH, FLT3, FNDC5, FOXO4, FTH1, FTL, FTMT, FURIN, FXN, FZD7, G6PD, GABARAPL1, GABARAPL2, GABPB1, GALNT14, GCH1, GCLC, GDF15, GJA1, GLRX5, GLS2, GOT1, GPAT4, GPT2, GPX2, GPX4, GRIA3, GSK3B, GSTM1, GSTZ1, HAMP, HAVCR1, HBA1, HCAR1, HDDC3, HELLS, HERPUD1, HIC1, HIF1A, HILPDA, HMGB1, HMOX1, HNF4A, HRAS, HSD17B11, HSF1, HSPA5, HSPB1, IDH1, IDH2, IDO1, IFNA1, IFNA10, IFNA13, IFNA14, IFNA16, IFNA17, IFNA2, IFNA21, IFNA4, IFNA5, IFNA6, IFNA7, IFNA8, IFNG, IL1B, IL33, IL6, INTS2, IREB2, ISCU, JDP2, JUN, KDM3B, KDM4A, KDM5A, KDM5C, KDM6B, KEAP1, KIF20A, KLF2, KLHDC3, KLHL24, KMT2D, KRAS, LAMP2, LCE2C, LCN2, LGMN, LIFR, LIG3, LONP1, LPCAT3, LPIN1, LRRFIP1, LURAP1L, LYRM1, MAFG, MAP1LC3A, MAP3K11, MAP3K14, MAP3K5, MAPK1, MAPK14, MAPK3, MAPK8, MAPK9, MAPKAP1, MARCHF5, MDM2, MDM4, MEF2C, METTL14, MFN2, MGST1, MIB1, MIB2, MICU1, MIOX, MLLT1, MLST8, MMD, MMP13, MPC1, MS4A15, MT1G, MT3, MTCH1, MTDH, MTF1, MTOR, MUC1, MYB, MYCN, NCF2, NCOA3, NCOA4, NDRG1, NEDD4, NEDD4L, NF2, NFE2L2, NFS1, NGB, NNMT, NOS2, NOX1, NOX3, NOX4, NOX5, NQO1, NR1D1, NR1D2, NR4A1, NR5A2, NRAS, NT5DC2, NUPR1, OSBPL9, OTUB1, OXSR1, P4HB, PANX1, PANX2, PAQR3, PARK7, PARP1, PARP10, PARP11, PARP12, PARP14, PARP15, PARP16, PARP2, PARP3, PARP4, PARP6, PARP8, PARP9, PCK2, PDK4, PDSS2, PEBP1, PEDS1, PEX10, PEX12, PEX2, PEX3, PEX6, PGD, PGRMC1, PHF21A, PHKG2, PIEZO1, PIK3CA, PIR, PLA2G6, PLIN2, PLIN4, PML, POM121L12, POR, PPARA, PPARD, PPARG, PPP1R13L, PRDX1, PRDX6, PRKAA1, PRKAA2, PRKCA, PROK2, PROM2, PRR5, PSAT1, PTEN, PTGS2, PTPN18, PTPN6, QSOX1, RARRES2, RB1, RBMS1, RELA, RGS4, RICTOR, RIPK1, RNF113A, RPL8, RPTOR, RRM2, SAT1, SCD, SCP2, SELENOI, SELENOS, SENP1, SESN2, SETD1B, SIAH2, SIRT1, SIRT2, SIRT3, SIRT6, SLC11A2, SLC16A1, SLC1A4, SLC1A5, SLC25A28, SLC2A1, SLC2A12, SLC2A13, SLC2A14, SLC2A3, SLC2A6, SLC2A8, SLC38A1, SLC39A14, SLC39A7, SLC3A2, SLC40A1, SLC7A11, SLC7A5, SMAD7, SMG9, SMPD1, SNCA, SNX4, SNX5, SOCS1, SOX2, SP1, SQSTM1, SRC, SREBF1, SREBF2, SRSF9, SRXN1, STAT3, STEAP3, STING1, STK11, STMN1, SUV39H1, TAFAZZIN, TBK1, TERT, TF, TFAM, TFAP2A, TFAP2C, TFR2, TFRC, TGFB1, TGFBR1, TIMM9, TIMP1, TLR4, TMBIM4, TMSB4X, TMSB4Y, TNFAIP3, TOR2A, TP53, TP63, TRIB2, TRIB3, TRIM21, TRIM26, TRIM46, TSC1, TSC22D3, TTPA, TUBE1, TXN, TXNIP, TXNRD1, TYRO3, UBC, ULK1, ULK2, USP11, USP35, USP7, VCP, VDAC2, VDR, VEGFA, VLDLR, WIPI1, WIPI2, WWTR1, XBP1, YAP1, YTHDC2, YWHAE, YY1AP1, ZEB1, ZFP36, ZFP69B, ZNF419
Column: 12915_2025_2235_MOESM6_ESM.xlsx-Sup_Tab_1-Human_FerrDb

Genes (299): AFF3, AHCYL1, AIF1, AKAP11, AKR1C3, ALCAM, ALOX5AP, AMFR, APEX1, ARB2A, ARHGAP18, ARL15, ARPC2, ARRDC3, ASF1A, ATF4, ATP10A, ATP1B2, ATP2B1, ATP6AP1, ATP8B4, BLTP1, BLVRB, BSG, CA2, CACNA2D3, CALR, CAMK1D, CARMIL1, CBL, CBR1, CCDC112, CCDC88A, CCL2, CCN2, CCSER1, CDKN1A, CENPC, CEP350, CERS2, CHD9, CHPF, CHST11, COX6C, CRLF3, CRYAB, CST3, CSTB, CTNNB1, CTSS, CYBA, DAB1, DAPK1, DDIT3, DDR1, DDX10, DDX18, DDX46, DENND1A, DIS3L2, DISC1, DMXL2, DNM1L, DNMT1, DOCK10, DOCK8, DSCAM, EEF1A1, EGF, EIF3F, ELMO1, ENOX1, EPB41L3, EPHX1, ETV6, EXOC4, EXOC6, FAF1, FAM107B, FARSB, FBXL17, FBXO30, FGD4, FILIP1L, FLCN, FOSL2, FRMD4A, FRMD4B, FUT8, G2E3, GADD45A, GCLM, GDAP2, GDI2, GFAP, GNAQ, GNL3L, GPRC5B, GSR, H1-4, HADHA, HDAC9, HEATR5B, HERC2, HIVEP2, HLA-A, HMOX1, HNRNPA2B1, HNRNPA3, HNRNPDL, HNRNPH1, HNRNPK, HNRNPM, HNRNPU, HSPA1B, HSPA5, HTT, IFI16, IFI6, IFITM3, IK, ILK, IRF2BPL, ITGB5, ITM2C, ITSN2, JAK2, KCNQ3, KLF6, KTN1, LAMB2, LAPTM4A, LCP1, LGALS3BP, LOXL1, LRBA, LRMDA, MACF1, MAFG, MAGED2, MANF, MARCHF1, MBNL1, MCL1, MEF2A, MEF2C, MLC1, MS4A6A, MYCBP2, MYO1D, NASP, NCKAP5, NCOA3, NDUFA13, NR1D2, NRIP1, NRP1, NSA2, NSD1, NUCLEOLIN, OOEP, PA2G4, PAK1, PBX1, PCNX1, PCNX2, PDCD10, PDLIM3, PGAM1, PGD, PHACTR1, PHF3, PIP4K2A, PIR, PKIB, PLCG2, PLCL2, PLD3, PLEKHO1, PLXDC2, PNMA1, PPIA, PPIP5K2, PPM1L, PPP1R12B, PRDX1, PRDX4, PRKCA, PRKDC, PRNP, PRP4K, PSMB4, PSMD11, PTMA, PTPN2, PTPRC, R3HDM1, RAB12, RABGAP1L, RABGGTB, RALGAPA2, RAP2A, RFC1, RHOB, RIT1, RPAP3, RPL13, RPL17, RPL18, RPL31, RPL4, RPL41, RPL7A, RPL8, RPS10, RPS15, RPS25, RSL1D1, SAMHD1, SCFD2, SCLT1, SDC3, SELENON, SERBP1, SERPINE1, SETD2, SFMBT2, SH3KBP1, SKAP2, SLC27A4, SLC2A1, SLC2A13, SLC3A2, SLC43A2, SLC44A2, SLC4A7, SLC7A11, SLC8A1, SMAP2, SNW1, SPECC1L, SPRED1, SQSTM1, SRI, SRRM2, SRXN1, ST8SIA4, STX7, TBC1D22A, TBC1D5, TBL1XR1, TBXAS1, TENM4, TFE3, TFRC, THBS1, THOC7, TKT, TMEM131, TMEM158, TMPO, TNFRSF1A, TNPO2, TOPBP1, TP53, TPM3, TPR, TRAPPC9, TRIM16, TRPS1, TTYH3, TUBB2A, TUBB2B, TUBGCP2, TUT4, TXN, TXNRD1, TYROBP, UBAC1, UBC, UBE2E2, UCHL3, ULK1, USP15, UTRN, UVRAG, VAV3, VPS13B, VPS13C, VTI1A, WDR7, WDR70, WSB2, XRCC5, XRN2, YWHAH, ZNF609, ZNF804A, ZRANB2
Column: 12915_2025_2235_MOESM6_ESM.xlsx-Sup_Tab_1-Human_TrioSig

Genes (101): AHCYL1, AKR1C3, AMFR, ARRDC3, ASF1A, ATF4, ATP1B2, ATP6AP1, BLVRB, BSG, CA2, CALR, CBR1, CCL2, CCN2, CDKN1A, CERS2, CHPF, CRYAB, CSTB, CTNNB1, DDIT3, DDR1, EGF, EPHX1, FBXO30, FLCN, FOSL2, GADD45A, GCLM, GFAP, GPRC5B, GSR, HLA-A, HMOX1, HNRNPH1, HSPA1B, HSPA5, IFI6, IFITM3, ILK, IRF2BPL, ITGB5, ITM2C, KLF6, LAMB2, LAPTM4A, LGALS3BP, LOXL1, MAFG, MAGED2, MANF, MCL1, MLC1, NR1D2, OOEP, PDLIM3, PGAM1, PGD, PIR, PLD3, PNMA1, PRDX1, PRDX4, PRNP, PSMB4, PSMD11, RAB12, RABGGTB, RAP2A, RHOB, RIT1, RPS10, SDC3, SELENON, SERPINE1, SLC27A4, SLC2A1, SLC3A2, SLC43A2, SLC44A2, SLC7A11, SQSTM1, SRI, SRXN1, TFE3, THBS1, TKT, TMEM158, TNFRSF1A, TNPO2, TP53, TRIM16, TTYH3, TUBB2A, TUBB2B, TXN, TXNRD1, UBC, ULK1, WSB2
Column: 12915_2025_2235_MOESM6_ESM.xlsx-Sup_Tab_1-Human_TrioSigUp

Genes (198): AFF3, AIF1, AKAP11, ALCAM, ALOX5AP, APEX1, ARB2A, ARHGAP18, ARL15, ARPC2, ATP10A, ATP2B1, ATP8B4, BLTP1, CACNA2D3, CAMK1D, CARMIL1, CBL, CCDC112, CCDC88A, CCSER1, CENPC, CEP350, CHD9, CHST11, COX6C, CRLF3, CST3, CTSS, CYBA, DAB1, DAPK1, DDX10, DDX18, DDX46, DENND1A, DIS3L2, DISC1, DMXL2, DNM1L, DNMT1, DOCK10, DOCK8, DSCAM, EEF1A1, EIF3F, ELMO1, ENOX1, EPB41L3, ETV6, EXOC4, EXOC6, FAF1, FAM107B, FARSB, FBXL17, FGD4, FILIP1L, FRMD4A, FRMD4B, FUT8, G2E3, GDAP2, GDI2, GNAQ, GNL3L, H1-4, HADHA, HDAC9, HEATR5B, HERC2, HIVEP2, HNRNPA2B1, HNRNPA3, HNRNPDL, HNRNPK, HNRNPM, HNRNPU, HTT, IFI16, IK, ITSN2, JAK2, KCNQ3, KTN1, LCP1, LRBA, LRMDA, MACF1, MARCHF1, MBNL1, MEF2A, MEF2C, MS4A6A, MYCBP2, MYO1D, NASP, NCKAP5, NCOA3, NDUFA13, NRIP1, NRP1, NSA2, NSD1, NUCLEOLIN, PA2G4, PAK1, PBX1, PCNX1, PCNX2, PDCD10, PHACTR1, PHF3, PIP4K2A, PKIB, PLCG2, PLCL2, PLEKHO1, PLXDC2, PPIA, PPIP5K2, PPM1L, PPP1R12B, PRKCA, PRKDC, PRP4K, PTMA, PTPN2, PTPRC, R3HDM1, RABGAP1L, RALGAPA2, RFC1, RPAP3, RPL13, RPL17, RPL18, RPL31, RPL4, RPL41, RPL7A, RPL8, RPS15, RPS25, RSL1D1, SAMHD1, SCFD2, SCLT1, SERBP1, SETD2, SFMBT2, SH3KBP1, SKAP2, SLC2A13, SLC4A7, SLC8A1, SMAP2, SNW1, SPECC1L, SPRED1, SRRM2, ST8SIA4, STX7, TBC1D22A, TBC1D5, TBL1XR1, TBXAS1, TENM4, TFRC, THOC7, TMEM131, TMPO, TOPBP1, TPM3, TPR, TRAPPC9, TRPS1, TUBGCP2, TUT4, TYROBP, UBAC1, UBE2E2, UCHL3, USP15, UTRN, UVRAG, VAV3, VPS13B, VPS13C, VTI1A, WDR7, WDR70, XRCC5, XRN2, YWHAH, ZNF609, ZNF804A, ZRANB2
Column: 12915_2025_2235_MOESM6_ESM.xlsx-Sup_Tab_1-Human_TrioSigDown

Genes (136): ACTB, ACTG1, AIFM1, AKT1, AKT2, AKT3, APAF1, ATF4, ATM, BAD, BAK1, BAX, BBC3, BCL2, BCL2A1, BCL2L1, BCL2L11, BID, BIRC2, BIRC3, BIRC5, CAPN1, CAPN2, CASP10, CASP12, CASP2, CASP3, CASP6, CASP7, CASP8, CASP9, CFLAR, CHUK, CSF2RB, CTSB, CTSC, CTSD, CTSF, CTSH, CTSK, CTSL, CTSO, CTSS, CTSV, CTSW, CTSZ, CYCS, DAB2IP, DAXX, DDIT3, DFFA, DFFB, DIABLO, EIF2AK3, EIF2S1, ENDOG, ERN1, FADD, FAS, FASLG, FOS, GADD45A, GADD45B, GADD45G, GZMB, HRAS, HRK, HTRA2, IKBKB, IKBKG, IL3, IL3RA, ITPR1, ITPR2, ITPR3, JUN, KRAS, LMNA, LMNB1, LMNB2, MAP2K1, MAP2K2, MAP3K14, MAP3K5, MAPK1, MAPK10, MAPK3, MAPK8, MAPK9, MCL1, NFKB1, NFKBIA, NGF, NRAS, NTRK1, PARP1, PARP2, PARP3, PARP4, PDPK1, PIDD1, PIK3CA, PIK3CB, PIK3CD, PIK3R1, PIK3R2, PIK3R3, PMAIP1, PRF1, PTPN13, RAF1, RELA, RIPK1, SEPTIN4, SPTA1, SPTAN1, TNF, TNFRSF10A, TNFRSF10B, TNFRSF1A, TNFSF10, TP53, TP53AIP1, TRADD, TRAF1, TRAF2, TUBA1A, TUBA1B, TUBA1C, TUBA3C, TUBA3D, TUBA3E, TUBA4A, TUBA8, TUBAL3, XIAP
Column: 12915_2025_2235_MOESM6_ESM.xlsx-Sup_Tab_1-Human_KEGG_Apoptosis_hsa04210

Genes (141): AKT1, AKT1S1, AKT2, AKT3, AMBRA1, ATG10, ATG101, ATG12, ATG13, ATG14, ATG16L1, ATG16L2, ATG2A, ATG2B, ATG3, ATG4A, ATG4B, ATG4C, ATG4D, ATG5, ATG7, ATG9A, ATG9B, BAD, BCL2, BCL2L1, BECN1, BECN2, BNIP3, C9orf72, CAMKK2, CFLAR, CTSB, CTSD, CTSL, DAPK1, DAPK2, DAPK3, DDIT4, DEPTOR, EIF2AK3, EIF2AK4, EIF2S1, ERN1, GABARAP, GABARAPL1, GABARAPL2, HIF1A, HMGB1, HRAS, IGBP1, IGF1R, INS, IRS1, IRS2, IRS4, ITPR1, KRAS, LAMP1, LAMP2, MAP1LC3A, MAP1LC3B, MAP1LC3B2, MAP1LC3C, MAP2K1, MAP2K2, MAP3K7, MAPK1, MAPK10, MAPK3, MAPK8, MAPK9, MLST8, MRAS, MTMR14, MTMR3, MTMR4, MTOR, NRAS, NRBF2, PDPK1, PIK3C3, PIK3CA, PIK3CB, PIK3CD, PIK3R1, PIK3R2, PIK3R3, PIK3R4, PPP2CA, PPP2CB, PRAP1, PRKAA1, PRKAA2, PRKACA, PRKACB, PRKACG, PRKCD, PRKCQ, PTEN, RAB1A, RAB33B, RAB39B, RAB7A, RAB7B, RAB8A, RAF1, RB1CC1, RHEB, RPS6KB1, RPS6KB2, RPTOR, RRAGA, RRAGB, RRAGC, RRAGD, RRAS, RRAS2, RUBCN, SH3GLB1, SMCR8, SNAP29, SQSTM1, STK11, STX17, SUPT20H, TANK, TBK1, TP53INP2, TRAF6, TSC1, TSC2, ULK1, ULK2, UVRAG, VAMP8, VMP1, WDR41, WIPI1, WIPI2, ZFYVE1
Column: 12915_2025_2235_MOESM6_ESM.xlsx-Sup_Tab_1-Human_KEGG_Autophagy_hsa04140

Genes (159): AIFM1, ALOX15, BAX, BCL2, BID, BIRC2, BIRC3, CAMK2A, CAMK2B, CAMK2D, CAMK2G, CAPN1, CAPN2, CASP1, CASP8, CFLAR, CHMP1A, CHMP1B, CHMP2A, CHMP2B, CHMP3, CHMP4A, CHMP4B, CHMP4C, CHMP5, CHMP6, CHMP7, CYBB, CYLD, DNM1L, EIF2AK2, FADD, FAS, FASLG, FTH1, FTL, GLUD1, GLUD2, GLUL, H2AB1, H2AB2, H2AB3, H2AC1, H2AC11, H2AC12, H2AC13, H2AC14, H2AC15, H2AC16, H2AC17, H2AC18, H2AC19, H2AC20, H2AC21, H2AC25, H2AC4, H2AC6, H2AC7, H2AC8, H2AJ, H2AL3, H2AX, H2AZ1, H2AZ2, HMGB1, HSP90AA1, HSP90AB1, IFNA1, IFNA10, IFNA13, IFNA14, IFNA16, IFNA17, IFNA2, IFNA21, IFNA4, IFNA5, IFNA6, IFNA7, IFNA8, IFNAR1, IFNAR2, IFNB1, IFNG, IFNGR1, IFNGR2, IL1A, IL1B, IL33, IRF9, JAK1, JAK2, JAK3, JMJD7-PLA2G4B, MACROH2A1, MACROH2A2, MAPK10, MAPK8, MAPK9, MLKL, NLRP3, PARP1, PGAM5, PLA2G4A, PLA2G4B, PLA2G4C, PLA2G4D, PLA2G4E, PLA2G4F, PPIA, PPID, PYCARD, PYGB, PYGL, PYGM, RBCK1, RIPK1, RIPK3, RNF103-CHMP3, RNF31, SHARPIN, SLC25A31, SLC25A4, SLC25A5, SLC25A6, SMPD1, SPATA2, SPATA2L, SQSTM1, STAT1, STAT2, STAT3, STAT4, STAT5A, STAT5B, STAT6, TICAM1, TICAM2, TLR3, TLR4, TNF, TNFAIP3, TNFRSF10A, TNFRSF10B, TNFRSF1A, TNFSF10, TRADD, TRAF2, TRAF5, TRPM7, TYK2, USP21, VDAC1, VDAC2, VDAC3, VPS4A, VPS4B, XIAP, ZBP1
Column: 12915_2025_2235_MOESM6_ESM.xlsx-Sup_Tab_1-Human_KEGG_Necroptosis_hsa04217

Genes (2044): A2M, AADAT, AARS1, ABCA2, ABCB1, ABCB6, ABCB9, ABCD1, ABCE1, ABCF1, ABCF2, ABHD2, ABHD6, ABRACL, ACAP3, ACAT2, ACOT9, ACP3, ACSL3, ACSL4, ACTA2, ACTB, ACTG1, ACTG2, ACTN1, ACTN2, ACTR3, ADAM11, ADAM17, ADAM22, ADAMTS1, ADAMTS4, ADAMTS5, ADAMTSL4, ADAR, ADCK2, ADCY3, ADCY5, ADCY9, ADD3, ADGRA1, ADGRA2, ADGRB2, ADM, ADM2, ADRB1, ADRB3, ADRM1, ADSL, AEN, AFF1, AFF3, AGBL5, AGL, AGPAT3, AHNAK2, AHRR, AHSA1, AIMP1, AJUBA, AK6, AKAP11, AKAP13, AKAP5, AKAP7, AKAP9, AKIRIN1, AKIRIN2, ALDH3A1, ALDH4A1, ALDH5A1, ALDH6A1, ALDH7A1, ALDOA, ALDOB, ALDOC, ALG5, ALMS1, ALPK2, ALPL, ALYREF, AMOT, AMOTL2, ANGEL1, ANGPTL2, ANGPTL4, ANKH, ANKRD1, ANKRD13C, ANKRD50, ANKRD63, ANTXR1, ANTXR2, ANXA1, ANXA3, ANXA6, AP1G2, APBB1, APBB2, APCDD1, APOE, APOL6, APP, AR, ARC, ARF1, ARHGAP22, ARHGAP35, ARHGAP5, ARHGDIB, ARHGEF2, ARHGEF5, ARID1B, ARID5A, ARL4C, ARL6IP1, ARMC7, ARMCX3, ARPC2, ARPC5L, ARRDC3, ARSB, ASAP1, ASCC3, ASF1A, ASNS, ASPM, ASPN, ASS1, ASTE1, ATF3, ATF4, ATF5, ATF7IP, ATG101, ATG2A, ATIC, ATM, ATOH8, ATP1A1, ATP1B2, ATP1B3, ATP2A3, ATP2B3, ATP2B4, ATP2C1, ATP5F1E, ATP5MC3, ATP5ME, ATP5MG, ATP5PF, ATP6V0A1, ATP6V0B, ATP6V1C1, ATP6V1G1, ATXN2L, AXIN2, AZIN1, B2M, B3GAT1, B3GLCT, B3GNT9, B4GALT1, B4GAT1, BAG3, BASP1, BATF3, BAX, BAZ1A, BBC3, BBX, BCL2L13, BCL9L, BDH1, BDNF, BHLHE40, BIN1, BLTP1, BLTP2, BMF, BMP2, BMPR2, BNC2, BNIP3, BPTF, BRCA2, BRIP1, BRIX1, BTAF1, BTBD17, BTBD2, BTBD6, BTG3, BTN3A1, BUB1B, BUD23, BUD31, BYSL, BZW1, BZW2, C14orf132, C1QL4, C1QTNF6, C1orf226, C2CD3, C2CD5, C2orf69, C6orf89, C7, C8orf76, CACFD1, CACNA1G, CACNA1I, CACNA2D1, CADPS2, CALM3, CAMKK1, CAND2, CAPN1, CAPN15, CAPN6, CAPRIN2, CARHSP1, CARS1, CASP3, CASP4, CASZ1, CAT, CAV1, CAV2, CAVIN2, CBL, CBX2, CBX5, CBX8, CCDC171, CCDC47, CCDC59, CCDC86, CCK, CCL2, CCN1, CCN2, CCNA2, CCNB1IP1, CCNC, CCNF, CCNG2, CCNI, CCNL1, CCNO, CCPG1, CCT2, CCT3, CCT4, CCT5, CCT6A, CCT7, CCT8, CD200R1, CD248, CD276, CD34, CD44, CD63, CD9, CD99L2, CDAN1, CDC123, CDC37, CDC42EP4, CDCA2, CDCA8, CDH12, CDH20, CDH7, CDK14, CDK19, CDK6, CDK8, CDKL5, CDKN1A, CDKN1B, CDKN1C, CDKN2C, CDON, CDS1, CEBPB, CEBPD, CEBPG, CEBPZ, CELF4, CELSR1, CELSR2, CENPB, CENPF, CENPU, CENPW, CEP170B, CEP250, CERCAM, CFL1, CGGBP1, CGN, CHAC1, CHCHD2, CHD1, CHD3, CHD6, CHD8, CHIC2, CHMP5, CHN2, CHORDC1, CIT, CITED2, CKAP5, CKS2, CLCF1, CLEC2B, CLIC1, CLIC2, CLK1, CLMP, CLSTN2, CLU, CMBL, CMPK2, CMSS1, CMTM7, CNBP, CNIH1, CNIH2, CNIH4, CNN2, CNN3, CNNM4, CNTLN, CNTNAP2, COA6, COL18A1, COL21A1, COL3A1, COL6A1, COL7A1, COL8A1, COLGALT1, COPG2, COPS2, COPS3, COPS5, COX17, COX4I1, COX5A, COX6C, COX7A2, CP, CPB2, CPEB2, CPLANE1, CPNE3, CPNE4, CPS1, CPXM1, CRACR2B, CREB5, CRIM1, CRIP2, CRLS1, CRTAP, CRYAB, CRYL1, CSF1, CSK, CSMD3, CSNK1E, CSNK1G3, CSNK2A2, CSRNP3, CSRP1, CTCFL, CTNNB1, CTNND1, CTPS1, CTSB, CTSK, CTTNBP2, CUL4B, CUL7, CUX2, CWC15, CXCL1, CXCL10, CXCL12, CXCL2, CXCL6, CXCL8, CXXC4, CYB561, CYB561A3, CYCS, CYP1B1, CYP2S1, CYRIB, DAB2, DAB2IP, DAD1, DAG1, DAP3, DAPK1, DAZAP1, DCAF13, DCAF17, DCAF5, DCAF6, DCBLD2, DCDC2, DCHS1, DCK, DCN, DCTN6, DCTPP1, DCUN1D5, DDAH1, DDIT3, DDR1, DDR2, DDX17, DDX21, DDX27, DDX39A, DDX39B, DDX3X, DDX5, DDX6, DEDD2, DGCR2, DHX15, DHX33, DIAPH1, DIS3, DISC1, DKC1, DKK1, DKK2, DLG2, DLG3, DLGAP5, DLX4, DMXL2, DNAJA1, DNAJA2, DNAJB1, DNAJB11, DNAJB2, DNAJB4, DNAJB6, DNAJC15, DNAJC2, DNMBP, DNMT3A, DNTTIP2, DOC2B, DOCK5, DOK1, DPEP1, DPM1, DPY19L4, DRAM1, DSP, DSTN, DUSP1, DUSP10, DUSP16, DUSP4, DUSP5, DUSP6, DUSP7, DUSP8, DUSP9, DYNC2H1, E2F3, E2F6, EBF3, EBNA1BP2, ECE1, ECM1, EDARADD, EED, EEF1E1, EFNA3, EFNA4, EFNA5, EFNB1, EFNB2, EFNB3, EFS, EGR1, EGR2, EGR3, EHD1, EHHADH, EHMT2, EIF1, EIF2A, EIF2AK4, EIF2S1, EIF2S2, EIF2S3, EIF3B, EIF3D, EIF3E, EIF3I, EIF3J, EIF3M, EIF4A1, EIF4EBP1, EIF5A, EIF5B, EIF6, ELF1, ELK3, ELL2, ELMO1, ELN, ELOC, ELOVL6, EMC3, EMC4, EMC6, EMC7, EMG1, EMILIN1, EML1, EMP1, ENHO, ENO1, ENO3, ENOPH1, ENPP1, ENTPD7, EPB41L2, EPHA2, EPHB3, EPHB4, EPHB6, EPM2AIP1, ERBB2, ERC1, ERO1A, ERP44, ERRFI1, ERVK3-1, ESF1, ESPL1, ETF1, ETV1, ETV4, ETV5, ETV6, EVC, EXOC3, EXOSC7, EXOSC8, EXOSC9, EXTL3, EYA1, EZH2, F2R, F3, FAABTP, FAF1, FAM117B, FAM13B, FAM162A, FAM168A, FAM20B, FAM217B, FAM219A, FAM219B, FAM43A, FAM89A, FAM8A1, FANCE, FANCG, FANCI, FAP, FAR1, FAS, FAT1, FAT3, FAT4, FAU, FBL, FBLIM1, FBLL1, FBXO30, FBXO43, FBXW11, FCGBP, FDFT1, FDPS, FDX1, FGD6, FGF12, FGF7, FGFR3, FH, FHL2, FHL3, FHOD1, FHOD3, FKBP11, FKBP14, FLNA, FLRT1, FLRT2, FLT1, FMR1, FN1, FNBP1, FNDC3A, FOS, FOSL1, FOSL2, FOXN3, FOXO6, FOXP2, FOXRED2, FRAS1, FREM2, FRG1, FSCN1, FST, FTH1, FTO, FTSJ1, FTSJ3, FUBP1, FUS, FUT8, FXR1, FXYD5, FYN, FZD1, FZD2, FZD5, FZD8, G6PD, GAA, GAB1, GABARAPL1, GABRA4, GABRQ, GADD45A, GADL1, GALNT11, GALNT14, GALNT17, GALT, GAR1, GAS1, GAS7, GBP1, GBP6, GCLC, GCLM, GDF11, GDF6, GFRA2, GHITM, GIGYF2, GIPC1, GK5, GLI2, GLRX3, GLRX5, GLS, GM2A, GMPPA, GMPS, GNAI3, GNG12, GNL2, GNL3, GNPTAB, GNS, GON7, GPATCH4, GPBP1, GPC6, GPM6B, GPR146, GPR156, GPR162, GPR17, GPR176, GPR3, GPT2, GRAMD1A, GRIK3, GRM8, GRN, GRP, GRSF1, GSE1, GSPT1, GSTM2, GSTO1, GTF2A2, GTF2F2, GTF2H1, GTF3C1, GTPBP4, GTSE1, H2AZ1, H6PD, HAT1, HBEGF, HDAC6, HDAC7, HDLBP, HEATR5A, HEATR5B, HECTD1, HECTD4, HELZ, HERC1, HERC2, HERPUD1, HGSNAT, HIF3A, HINT1, HIVEP1, HIVEP3, HK2, HLA-B, HLA-C, HLA-E, HMGB2, HMGCS1, HMOX1, HNRNPA2B1, HNRNPAB, HNRNPF, HNRNPLL, HNRNPM, HOOK1, HOXA2, HOXB13, HOXD10, HOXD11, HOXD13, HPRT1, HPS3, HSD17B7, HSP90AB1, HSP90B1, HSPA13, HSPA14, HSPA1A, HSPA1B, HSPA1L, HSPA4, HSPA5, HSPA9, HSPD1, HSPE1, HSPE1-MOB4, HSPH1, HTT, ICMT, ID1, ID2, ID3, IDH3A, IDI1, IDO1, IER2, IER3, IER5, IFI16, IFI44L, IFITM3, IFRD1, IFT122, IGF1, IGFBP2, IGFBP4, IGFBP5, IGFBP6, IGFN1, IGIP, IGSF3, IL11RA, IL13RA1, IL17RD, IL6ST, IMP4, INHBA, INPP4B, INPPL1, INSIG1, INTS3, IQSEC2, IREB2, IRF2, IRF3, IRS1, ISLR, ITGA5, ITGB1, ITM2A, ITPKB, JADE3, JAK1, JMJD1C, JMJD6, JRK, JUN, JUNB, JUND, KANK1, KANK2, KANSL2, KANTR, KAT6B, KATNBL1, KBTBD2, KCMF1, KCNE3, KCNE4, KCNN1, KCTD10, KCTD2, KDM3A, KDM3B, KDM6B, KDM7A, KDSR, KHK, KIAA1586, KIF15, KIF20A, KIF4A, KIRREL1, KLC4, KLF12, KLF13, KLF2, KLF4, KLF6, KLF9, KLHDC8A, KLHL2, KMO, KMT2A, KMT2C, KNL1, KREMEN1, KRI1, KRT12, KRT18, KRTCAP2, LAMA4, LAMA5, LAMC1, LANCL1, LARP6, LARS1, LATS2, LBH, LDHA, LDLR, LENG8, LGALS1, LGI2, LGR4, LHFPL6, LIF, LIG4, LIMD2, LIN54, LINGO1, LIPI, LIX1L, LLGL1, LMO4, LNPK, LOC102724594, LOC728392, LONP1, LOX, LPCAT1, LRATD2, LRBA, LRCH1, LRP6, LRP8, LRRC1, LRRC17, LRRC45, LRRC59, LRRC8B, LRRC8D, LRRFIP1, LRRN3, LSAMP, LSM14A, LSM5, LTV1, LURAP1L, LXN, LY6E, LY96, LYSMD3, LZTS1, MACF1, MACO1, MAD2L1, MAFA, MAFB, MAFF, MAFG, MAFK, MAGED1, MAGED2, MAGI3, MAGOH, MAK16, MALSU1, MAML3, MAN1A2, MAN1B1, MAN2A1, MAN2B2, MANBA, MANF, MAP1A, MAP1LC3B, MAP2, MAP2K3, MAP2K5, MAP2K6, MAP3K5, MAP7D1, MAPK1IP1L, MAPK6, MAPK8, MARCKS, MARVELD1, MATN2, MAZ, MBNL2, MBOAT1, MCC, MCL1, MCM7, MCM9, MDFI, MDGA1, MDK, ME1, MEA1, MECOM, MED24, MED28, MEGF6, MEGF8, MEIS2, MEPCE, MET, MFAP3L, MFAP4, MFN2, MFSD2A, MGA, MGAT3, MGP, MGST3, MICAL2, MIDN, MIEF2, MIX23, MKI67, MLC1, MLEC, MLX, MMAB, MMADHC, MMP1, MMP2, MMP25, MN1, MOAP1, MON2, MORF4L2, MOV10, MPDZ, MPHOSPH9, MPLKIP, MPND, MRO, MRPL1, MRPL32, MRPL42, MRPL44, MRPL47, MRPL50, MRPL51, MRPS18A, MRPS30, MRTO4, MSH5, MSL1, MSR1, MT2A, MTA3, MTHFD1L, MTHFD2, MTOR, MTR, MXD4, MXRA5, MYADM, MYBBP1A, MYC, MYEOV, MYH10, MYL12A, MYL12B, MYLIP, MYO1D, MYO7A, MYRF, NAA15, NAA20, NAA50, NABP1, NACA, NACC2, NADK2, NAE1, NAF1, NAGA, NAPEPLD, NARS1, NCAM1, NCAPD2, NCBP3, NCOA2, NCOA7, NDE1, NDFIP1, NDFIP2, NDRG1, NDRG2, NDUFAB1, NDUFAF2, NDUFAF4, NDUFB6, NDUFB9, NDUFV2, NECTIN2, NEDD8, NEFH, NEK11, NEU1, NEURL1B, NFATC4, NFE2L2, NFKB1, NFKB2, NFKBIA, NGDN, NGF, NGFR, NHLRC3, NHS, NIBAN1, NIBAN2, NID1, NID2, NINJ1, NIP7, NIPSNAP1, NKD2, NKX2-2, NMD3, NME1, NME1-NME2, NME2, NMI, NNT, NOCT, NOL7, NOLC1, NOP10, NOP14, NOP16, NOP56, NOP58, NOTCH2, NOTCH3, NPHP3, NPM1, NPNT, NPTN, NR1D1, NR2C1, NR2F1, NR4A1, NR4A3, NRDC, NREP, NRG1, NRIP1, NRXN2, NSD1, NSUN2, NT5E, NTN1, NTN3, NTNG1, NTS, NUCKS1, NUCLEOLIN, NUDC, NUDCD1, NUMA1, NUP214, NUP93, NXF1, NXPH3, NXT1, NYAP1, NYNRIN, OAS3, OAZ1, OBSL1, OCEL1, OGDH, OGFOD1, OGN, OLFM1, OLFM2, OLFML1, OLFML2A, OPTN, ORC4, OSER1, OSGIN1, OSMR, OSTC, OTUD4, P2RY1, P3H4, P4HA1, P4HA2, PA2G4, PABPC3, PADI2, PAICS, PAK1IP1, PALD1, PALM3, PAPPA, PAQR4, PARK7, PARM1, PARP8, PARS2, PAX7, PBRM1, PBX1, PBXIP1, PCCA, PCDH11X, PCDH17, PCDH18, PCDH7, PCDH9, PCDHA1, PCDHA10, PCDHA11, PCDHA12, PCDHA13, PCDHA2, PCDHA3, PCDHA4, PCDHA5, PCDHA6, PCDHA7, PCDHA8, PCDHA9, PCDHAC1, PCDHAC2, PCDHB5, PCDHGC3, PCF11, PCK2, PCNA, PCNX4, PCYOX1, PDCD10, PDCD4, PDCD5, PDE1A, PDE1B, PDE4DIP, PDGFA, PDGFD, PDGFRA, PDIA6, PDK2, PDS5B, PEA15, PEG10, PELO, PENK, PER1, PER2, PERP, PES1, PET117, PEX1, PEX11B, PFDN2, PFDN4, PFDN6, PFKFB4, PFKP, PFN1, PGF, PGK1, PGK2, PGM1, PHC2, PHF10, PHF19, PHGDH, PHLDA1, PHLDB2, PHOSPHO1, PHPT1, PI15, PI4KB, PIAS3, PIDD1, PIEZO2, PIGA, PIK3CG, PIK3R1, PIK3R2, PIK3R3, PIK3R5, PIM1, PIM3, PINK1, PIP4K2B, PITPNB, PITX2, PIWIL1, PJA2, PKLR, PKM, PKN1, PKNOX2, PLA2G4A, PLAA, PLAU, PLCB2, PLCB3, PLCB4, PLD1, PLEKHA2, PLEKHA4, PLEKHG5, PLK2, PLK3, PLRG1, PLSCR1, PLXNB3, PLXND1, PMAIP1, PMP22, PMS2, PNMA1, PNMA2, PNMA8A, PNO1, PNP, PNPT1, PODXL, POFUT1, POGLUT3, POLH, POLR1B, POLR1D, POLR2F, POLR2H, POLR2K, POMP, POSTN, POU3F2, PPA1, PPAN, PPAN-P2RY11, PPFIA1, PPFIBP2, PPIC, PPID, PPM1F, PPM1H, PPP1R15A, PPP1R26, PPP2CB, PPP2R2A, PPP3R1, PPRC1, PRCC, PRDX1, PRDX6, PRELID3B, PRICKLE1, PRKAA1, PRKAR2B, PRKD1, PRKD3, PRKDC, PRLR, PRMT1, PRMT3, PROSER1, PROSER2, PRPH, PRPS1, PRR11, PRR12, PRRC2B, PRXL2B, PSAT1, PSIP1, PSMA1, PSMA2, PSMA3, PSMA4, PSMA5, PSMA6, PSMA7, PSMB1, PSMB2, PSMB4, PSMB6, PSMB7, PSMC2, PSMC4, PSMC5, PSMC6, PSMD11, PSMD12, PSMD13, PSMD14, PSMD3, PSMD6, PSMD7, PSMD8, PSME1, PSME3, PSPH, PTCH2, PTGES3, PTGFRN, PTGS2, PTK2B, PTPA, PTPN12, PTPRC, PTPRG, PTPRM, PTPRS, PTRH2, PTX3, PUM3, PUS7, PVR, PWP1, PWP2, PXDN, PXYLP1, PYGO2, PYROXD2, QKI, QPRT, QSOX1, RAB11FIP1, RAB12, RAB26, RAB3IL1, RAB5B, RAB5IF, RAB7A, RABGAP1, RABGGTB, RAC3, RAD18, RAD23B, RAD54L, RAE1, RAI14, RALB, RALGPS2, RALY, RAN, RAP1A, RAP1GAP, RAPH1, RARG, RB1CC1, RBFOX2, RBIS, RBM11, RBM15B, RBM5, RBMS1, RBPJ, RCAN1, RCAN3, RCL1, RCOR2, RECK, RELB, RERE, REST, REV3L, REXO2, RFC4, RGL1, RGS16, RHEB, RHOA, RHOB, RHOH, RIMBP2, RIN1, RIOK1, RIPOR3, RND1, RND3, RNF182, RNF19B, RNF20, RNF213, RNF26, RNF44, RNF7, RNMT, RNPS1, ROBO2, ROMO1, RORC, RPAIN, RPF1, RPF2, RPL11, RPL17, RPL17-C18orf32, RPL19, RPL23, RPL24, RPL26, RPL27, RPL31, RPL34, RPL35, RPL35A, RPL36A, RPL36AL, RPL37, RPL39, RPLP1, RPLP2, RPP30, RPS15A, RPS16, RPS20, RPS21, RPS23, RPS24, RPS25, RPS27A, RPS8, RPTOR, RRAS2, RREB1, RRP1, RRP12, RRS1, RSL24D1, RSRP1, RTCB, RTKN2, RTN4, RTN4RL1, RUBCNL, RUNX1, RUNX1T1, RUSC1, RUSC2, RXRA, RYR2, S100A10, S100A11, S100A4, S100A6, S100PBP, S1PR3, SAMD11, SAMD4A, SAP18, SAP30, SAT1, SBNO2, SCAF11, SCARB2, SCG2, SCN8A, SCPEP1, SCRN2, SDC2, SDC4, SDF2, SEC11A, SEC22C, SEC23A, SEC24C, SEC61B, SECTM1, SELENBP1, SELENOF, SELENON, SELENOP, SELENOS, SEM1, SEMA3D, SEMA4D, SEMA5B, SERPINB8, SERPINE1, SERPINE2, SERPINF1, SERPINH1, SERTAD1, SERTAD3, SESN1, SESN2, SESN3, SF1, SF3B4, SFT2D1, SFXN1, SGK1, SGMS1, SGO2, SH2B3, SH3GL3, SH3PXD2B, SHFL, SHISA6, SHMT2, SIAH1, SIK3, SIN3A, SINHCAF, SIRPA, SIX4, SKP1, SLAIN1, SLC12A2, SLC12A8, SLC16A14, SLC16A7, SLC1A4, SLC1A5, SLC23A2, SLC25A11, SLC25A25, SLC25A3, SLC25A32, SLC25A4, SLC25A42, SLC26A2, SLC27A1, SLC27A3, SLC2A1, SLC2A3, SLC2A4RG, SLC2A5, SLC33A2, SLC35C1, SLC35E2B, SLC35G2, SLC37A4, SLC38A1, SLC38A12, SLC38A2, SLC38A5, SLC3A2, SLC40A1, SLC44A1, SLC44A2, SLC48A1, SLC7A1, SLC7A11, SLC7A2, SLC7A5, SLC7A8, SLC9A6, SLCO2A1, SLFN11, SLIRP, SLITRK5, SLITRK6, SLTM, SLX9, SMAD6, SMAGP, SMARCB1, SMARCC2, SMG5, SMOC2, SMOX, SMURF2, SNED1, SNN, SNRNP200, SNRNP27, SNRPA1, SNRPB, SNRPB2, SNRPD1, SNRPD3, SNRPF, SNRPG, SNU13, SNX13, SNX5, SOCS1, SOCS3, SOCS4, SOD1, SOX11, SOX12, SOX18, SOX9, SP1, SP3, SPAG5, SPATA20, SPATA6L, SPATS2L, SPECC1L, SPEG, SPON2, SPP1, SPR, SPRED1, SPRED2, SPRY2, SPRY4, SPTBN2, SQLE, SQSTM1, SRF, SRP19, SRP54, SRPRB, SRPX2, SRSF2, SRSF5, SRSF7, SRXN1, SSB, SSBP1, SSBP3, SSBP4, SSC5D, SSH1, SSH2, ST6GAL1, STAMBPL1, STAT3, STC1, STC2, STIL, STING1, STIP1, STK3, STK35, STK40, STMN3, STON1, STON1-GTF2A1L, STON2, STOX2, STRA6, STRAP, SUB1, SULF2, SULT1E1, SUMO1, SUN2, SYDE1, SYNE1, SYNGR4, SYT2, TAB1, TACC2, TACC3, TAF1, TAF9, TAF9B, TAGLN2, TALDO1, TAOK2, TAP2, TAPT1, TARS1, TASOR, TATDN1, TBC1D15, TBC1D4, TBC1D5, TBC1D9B, TBCA, TBK1, TBL1XR1, TBPL1, TCAF1, TCEA1, TCF19, TCF7L1, TCIM, TCP1, TDG, TDO2, TEAD4, TECPR2, TENM1, TENM2, TENT4B, TEP1, TES, TEX10, TEX15, TEX19, TEX30, TFAP2A, TFAP2B, TFB2M, TFE3, TFEC, TFG, TGFB1, TGFB3, TGFBR2, TGIF1, TGIF2-RAB5IF, TGS1, THBS1, THBS2, THOC7, THRA, THY1, TIAL1, TIMELESS, TIMM10, TIMM13, TIMM17A, TIMM23, TIMM44, TIMM8A, TIMP1, TIMP2, TIMP4, TINAGL1, TIPIN, TLE3, TLN1, TLN2, TM4SF1, TM9SF3, TMEM100, TMEM119, TMEM129, TMEM132B, TMEM147, TMEM170A, TMEM178B, TMEM208, TMEM250, TMEM255A, TMEM263, TMEM33, TMEM37, TMEM47, TMEM63B, TMEM68, TMEM70, TMEM87A, TMEM94, TMT1A, TMTC4, TMUB2, TMX2, TMX4, TNC, TNFAIP3, TNFAIP6, TNFRSF10B, TNFRSF12A, TNFRSF1A, TNFSF9, TNN, TNRC6A, TNRC6B, TNS1, TNS3, TOE1, TOMM20, TOMM40, TOP2A, TOR1B, TOX2, TP53BP1, TP63, TPBG, TPM1, TPM3, TPM4, TPRA1, TPRKB, TPSAB1, TPTE2, TPTEP2-CSNK1E, TRA2B, TRAF4, TRAK2, TRAPPC11, TRDN, TRERF1, TRIB1, TRIB3, TRIM2, TRIM26, TRIM27, TRIM45, TRIM47, TRIM8, TRIP12, TRIP6, TRIQK, TRMT10C, TRMT11, TRMT9B, TRO, TRPM8, TRPS1, TSFM, TSPAN11, TSPAN18, TSPYL1, TSR1, TTC21B, TTC9, TUBA4A, TUBB6, TUG1, TULP4, TWNK, TXLNG, TXN, TXNDC17, TXNDC9, TXNIP, TXNL1, TXNRD1, TYK2, TYMS, TYRO3, U2AF1, UAP1, UAP1L1, UBALD1, UBALD2, UBB, UBC, UBE2B, UBE2D1, UBE2D3, UBE2H, UBE2J2, UBE2V2, UBE3C, UBTD1, UBTD2, UBTF, UCHL1, UCK2, UFD1, UFL1, UGCG, UGDH, UGT3A2, UIMC1, ULBP1, ULK2, UNC119B, UNC5B, UNC5D, UNKL, UQCR11, UQCRH, USP14, USP16, USP21, USP22, USP36, USP49, USP7, USP9X, UTP11, UTP18, UTP23, UTP3, UTP4, UTP6, UTS2, VANGL1, VAPA, VASH1, VASP, VAV1, VAX1, VBP1, VCF1, VCL, VEGFA, VEGFD, VGF, VHL, VIM, VIPR1, VLDLR, VMP1, VOPP1, VPS13C, VPS13D, VPS29, VPS52, VWA1, WARS1, WAS, WDR1, WDR3, WDR33, WDR36, WDR43, WDR46, WDR6, WDR74, WNT10A, WNT11, WSB1, WSB2, WWC1, WWP2, XDH, XKR5, XPO5, XRN1, XRN2, XYLT2, YAE1, YARS1, YBX1, YBX3, YES1, YPEL5, YRDC, YTHDF2, YWHAB, YWHAG, ZBED8, ZBTB34, ZBTB38, ZBTB4, ZC3H15, ZCCHC24, ZCCHC8, ZFAND3, ZFAND5, ZFHX4, ZFP36, ZFP36L2, ZFTA, ZFYVE16, ZHX1-C8orf76, ZIC2, ZIC5, ZMIZ1, ZMYM2, ZMYM3, ZNF106, ZNF207, ZNF256, ZNF263, ZNF280D, ZNF318, ZNF362, ZNF395, ZNF43, ZNF436, ZNF445, ZNF512B, ZNF526, ZNF532, ZNF554, ZNF559, ZNF593, ZNF608, ZNF618, ZNF629, ZNF652, ZNF714, ZNF740, ZNF768, ZNF776, ZNHIT3, ZNHIT6, ZRSR2, ZSWIM4, ZYX, ZZEF1
Column: 12915_2025_2235_MOESM8_ESM.xlsx-MC65_DE-Unnamed_0

Paper: PMC12080116
